Gene lists read by software from the paper's tables and supplementary files (Rummagene). Names were converted to human gene symbols, whatever the organism studied; row order is not kept.

Genes (14): AKT1, BRAF, EGFR, ERBB2, ERBB4, FGFR2, FGFR3, HRAS, KIT, KRAS, MAP2K1, MET, NRAS, PIK3CA
Column: oncotarget-08-40345-s002.docx-0-Gene
Caption: (SNV), 4 multi nucleotide variants (MNV), and 5 with insertion/deletions (indels) (Figure 3 and **Supplementary Table 3**)

Genes (6): BRAF, EGFR, KRAS, MET, NRAS, PIK3CA
Column: oncotarget-08-40345-s003.docx-0-DSTP; oncotarget-08-40345-s003.docx-0-TruSight_Tumor; oncotarget-08-40345.nxml--Gene
Caption: clinical samples (R2 = 0.995, r = 0.997; Pearson correlation test; P < 10-4) (**Supplementary Table 4**)

Paper: PMC5522202
